Paper: PMC3834881
Source: Rummagene, which extracts columns of genes from supplementary tables. Genes are given as human symbols even where the study used another organism, and not in the table's order.

Column: 1476-4598-12-125.pdf-5-Gene
Genes (29): RNGTT, PDLIM1, PPIA, APOA1, PSME2, PARK7, RACK1, STMN1, FGB, ALDOA, CFL1, ANXA4, TUFM, HSPB1, DBI, HLA-A, TAGLN, VDAC2, GAPDH, GSTP1, CKB, CTSB, ANXA2, PKM, ENO3, CFHR2, BAMBI, BAX, MYL12A
